Gene lists read by software from the paper's tables and supplementary files (Rummagene). Names were converted to human gene symbols, whatever the organism studied; row order is not kept.

Genes (872): A2M, AADACL3, ABCA8, ABCB5, ABCC8, ABCC9, ABCG2, ACE2, ACHE, ACKR1, ACSBG1, ACSM5, ACSS3, ACTG2, ADAM23, ADAM33, ADAMTS12, ADAMTS19, ADAMTS20, ADAMTS3, ADAMTS9, ADAMTSL1, ADAMTSL3, ADCY8, ADD2, ADGRB3, ADGRF5, ADGRL2, ADGRL4, ADH1B, ADIPOQ, AGAP1, AGT, AGTR1, AHSP, AKAP12, AKAP4, ALDH1A3, ALKAL2, ALPK3, AMHR2, AMOTL2, AMPD1, ANGPTL2, ANK1, ANK2, ANO1, ANO2, ANO3, ANOS1, ANTXR1, APLNR, APOA4, APOB, APOD, APOE, AQP2, AQP5, ARFGEF3, ARHGAP28, ARHGAP42, ARHGAP44, ARHGEF15, ARSJ, ART4, ASIC4, ASPA, ATP13A4, ATP1B2, AZGP1, B3GALT5, B3GNT3, B4GALNT1, BARX1, BBOX1, BCAR1, BEND7, BEX5, BGN, BHLHE22, BMP5, BPIFB1, BPIFB4, BTNL9, C12orf56, C14orf39, C19orf33, C1QTNF1, C1S, C1orf226, C4A, C6, C6orf141, C7, C8orf34, C8orf48, CA12, CACNA1B, CACNA1E, CACNA2D1, CACNG8, CADM1, CADM3, CADPS2, CALD1, CALHM5, CASQ2, CASR, CBY2, CCBE1, CCDC110, CCDC60, CCDC80, CCL14, CCL15, CCL19, CCL2, CCL8, CCM2L, CCN2, CD177, CD300LG, CD5L, CDC42BPA, CDC42EP5, CDH1, CDH10, CDH11, CDH18, CDH4, CDH5, CDH6, CDH7, CDK15, CDK5R2, CDO1, CEP15, CER1, CES1, CFAP300, CFHR3, CGA, CHL1, CHRDL1, CHRNA1, CHST3, CHST8, CHSY3, CLCA1, CLCA2, CLCN4, CLEC4G, CLEC4M, CLIC6, CLSTN2, CMTM5, CNN1, CNR1, CNTFR, CNTN4, COL11A1, COL12A1, COL14A1, COL15A1, COL16A1, COL1A1, COL1A2, COL20A1, COL25A1, COL3A1, COL4A1, COL4A2, COL5A3, COL6A3, COL6A5, COL6A6, COL8A1, CP, CPB1, CPEB1, CPN2, CPNE4, CPS1, CPXM2, CPZ, CR1L, CRH, CRTAC1, CRYM, CSMD2, CSRNP3, CTSE, CTTN, CTTNBP2, CX3CL1, CXCL12, CYB5R2, CYP26B1, CYP2C18, CYP2C19, CYP2C9, CYP2J2, CYP4X1, CYYR1, DACT3, DBX2, DCAF12L2, DCAF4L2, DCC, DCLK1, DCN, DDIT4L, DDR2, DDX25, DENND2A, DGKB, DGKI, DIPK2B, DKK1, DLL3, DLX5, DLX6, DNAH2, DNAH5, DNAI3, DNAJC5B, DNAJC5G, DNASE1L3, DOK5, DPEP3, DPT, DRC11, DSCAM, DUSP21, DUSP26, DYNC1I1, ECEL1, EDN3, EDNRA, EDNRB, EFEMP1, EFS, EGFL6, EGFLAM, EGFR, ELAVL4, EMCN, EMILIN3, EML1, EMX2, EN1, EN2, ENPEP, ENPP1, ENTHD1, EPAS1, EPB41L4B, EPHA3, EPHA5, EPHA7, EPHX2, ERBB4, ESM1, ESRP1, ETV1, EVA1A, EYA1, EYA2, FABP4, FAM133A, FAM13C, FAM162B, FAM163A, FAM181B, FAM43B, FAT4, FBLIM1, FBN1, FBN3, FBXL7, FBXO17, FBXO27, FCN3, FERMT2, FGF12, FGF6, FHL2, FIBIN, FJX1, FKBP10, FLRT2, FLT1, FMO2, FMO3, FMOD, FNDC1, FNDC4, FOXA3, FOXC2, FOXF1, FOXI2, FOXL1, FRAS1, FREM1, FRMD6, FRZB, FSTL1, FSTL5, FZD4, FZD9, GABRA1, GABRA2, GABRB3, GABRG1, GABRG2, GABRP, GABRQ, GABRR1, GAD1, GAL, GALNT17, GALNT18, GARIN4, GAS1, GCKR, GDA, GDF2, GEM, GFRA1, GHR, GIPC2, GJA5, GLDN, GNG12, GNG4, GPIHBP1, GPR158, GPR25, GPR4, GPX8, GRHL3, GRIK4, GRIN2D, GRM4, GSTM3, GUCY1A2, GYPA, GYPB, GYPE, HCN1, HCN4, HEY2, HHIPL1, HID1, HMGCLL1, HMSD, HMX2, HMX3, HNF4G, HOXD3, HOXD4, HOXD8, HOXD9, HPSE2, HRC, HRCT1, HS3ST2, HS3ST4, HSD11B1, HSPB6, HSPB8, HTR1D, HTR2C, HTRA1, HTRA4, IBSP, ID3, ID4, IGF1, IGF2, IGFBP3, IGFBP4, IGFBP5, IGFBPL1, IGFL2, IGSF1, IGSF21, IL13RA2, IL1RAPL1, IL22RA1, IL33, IL34, INHBB, INSYN1, ISLR, ISX, ITGA8, ITGAD, ITGBL1, ITIH5, KAZALD1, KCNA7, KCNB1, KCND2, KCNE4, KCNF1, KCNJ8, KCNK1, KCNK10, KCNK12, KCNK3, KCNN2, KCNS3, KCNT2, KDR, KIAA1210, KIAA1549L, KIAA1755, KIF5A, KLF15, KLHDC7A, KLK13, KLK2, KRT13, KRT4, LAMA2, LAMA4, LAMP5, LBP, LCE5A, LDB2, LGMN, LHX9, LIFR, LIMCH1, LINGO1, LIPG, LMCD1, LONRF2, LPIN3, LPL, LRAT, LRFN2, LRFN5, LRIG3, LRRC10B, LRRC15, LRRTM4, LTBP2, LURAP1L, LY6G6D, LY6K, MAGEA1, MAGEA6, MAGEC1, MAGI1, MAOB, MAP7D2, MAPK4, MARK1, MAS1L, MASP1, MATN3, MC4R, MCOLN2, MEDAG, MEIS3, MEOX2, MFRP, MGARP, MGP, MME, MMP13, MMP27, MMRN2, MOCS1, MOXD1, MPPED2, MRGPRX2, MRO, MROH2B, MS4A2, MSX2, MT1H, MUC16, MXRA5, MYCT1, MYF6, MYL4, MYO10, MYO16, MYO3A, MYOC, MYOCD, MYT1L, NALCN, NALF1, NBPF4, NBPF6, NCKAP1, NCKAP5, NDNF, NES, NFASC, NFIB, NINL, NKAIN3, NLGN1, NLGN4X, NLRP11, NMU, NOL4, NOS1, NOS1AP, NOVA2, NPAS3, NPR1, NPY, NPY1R, NPY2R, NR0B1, NR2F1, NR2F2, NRG2, NRG3, NRN1, NTN4, NTRK2, NTRK3, NTS, NUP62CL, NXF2, NXPE4, NXPH2, OLFM4, OLFML3, ONECUT1, ONECUT2, OPCML, OR2AT4, OR4D5, OR51E1, OR52E8, OR5AU1, OR5P2, OR5P3, OR7A5, OSBPL6, OSMR, OSR1, OSR2, OTOA, OTOF, OVCH2, P4HA2, PAGE5, PAK5, PALM2AKAP2, PALMD, PAPPA, PAQR9, PARD3B, PARVA, PAX9, PBX1, PCDH17, PCDH18, PCDH20, PCDHA11, PCDHA12, PCDHA13, PCDHA6, PCDHA7, PCDHAC1, PCDHB16, PCDHB6, PCDHB7, PCGF2, PCK1, PCLO, PCSK2, PCSK9, PDCL2, PDE10A, PDE1A, PDGFRA, PDGFRL, PDLIM3, PDYN, PDZRN4, PENK, PGAP4, PGC, PGR, PHACTR3, PHLDB2, PITX2, PIWIL1, PKLR, PLA2G2A, PLAAT1, PLCXD3, PLEKHH2, PLEKHS1, PLOD2, PLPP2, PLPP3, PLPP4, PLPPR4, PLVAP, PMP2, PNLDC1, PNMA5, PNMT, PODN, POF1B, POM121L2, POPDC1, POPDC3, POU4F2, POU6F2, PPFIA2, PPP1R3A, PPP1R3C, PPP4R4, PRDM14, PRDM5, PRELP, PREX2, PRKAA2, PRKD1, PRKG1, PRKG2, PRKN, PRL, PROS1, PROX1, PRR32, PRRX1, PRRX2, PRSS1, PRSS16, PRSS3, PRSS48, PSG1, PSG4, PSG7, PTCHD1, PTCHD4, PTH2, PTN, PTPN3, PTPN5, PTPRZ1, PVALB, PWWP3B, RAB3IL1, RAG1, RAG2, RAI14, RAI2, RAMP2, RAMP3, RASIP1, RASSF9, RBM46, RBMY1A1, RBMY1J, RELN, RERG, RGL3, RGS4, RGS5, RHAG, RHBG, RHCE, RHOD, RHOJ, RIMS2, RIMS4, RIPK4, RNASE1, RND3, RNF133, RNF148, RNF150, RNF180, RNF182, ROBO2, ROR1, ROR2, RPL3L, RSPO1, RSPO2, RSPO3, RTL1, RYR2, RYR3, SAMD5, SCAND3, SCARA5, SCNN1B, SDC1, SDC2, SDK1, SDR16C5, SEC14L3, SEC14L4, SELE, SEMA3C, SEMA6D, SERPINA3, SERPINA5, SERPINB2, SERTAD4, SFRP1, SHANK2, SHC2, SHISA7, SHISAL1, SHOX2, SHROOM3, SIAH3, SIX1, SIX2, SLC10A2, SLC10A4, SLC12A3, SLC13A3, SLC13A5, SLC19A3, SLC22A17, SLC22A3, SLC25A21, SLC30A10, SLC30A8, SLC34A1, SLC34A2, SLC5A12, SLC6A1, SLC6A19, SLC6A2, SLC7A10, SLC7A3, SLC9A2, SLCO1C1, SLCO2B1, SLIT2, SLIT3, SMOC2, SNAI2, SNAP25, SNAP91, SOD3, SOX1, SOX11, SOX17, SOX21, SOX6, SOX9, SPANXN3, SPARCL1, SPATA46, SPIC, SPTB, SSTR1, ST6GAL2, ST6GALNAC5, ST8SIA3, STAB2, STC1, STC2, STEAP2, STMN2, STUM, SULF1, SVEP1, SYCP1, SYNDIG1, SYNPO2, SYT12, SYT3, SYT7, TAC3, TACC2, TBL1Y, TBX15, TBX18, TBXT, TCF23, TCIM, TDO2, TDRD5, TEAD1, TEK, TENM2, TENM4, TEX15, TF, TFAP2A, THBS4, THRB, THSD7B, THY1, TIMP3, TJP1, TKTL1, TLCD4, TLE6, TLL1, TLL2, TLX1, TM4SF18, TMEM100, TMEM108, TMEM119, TMEM130, TMEM132C, TMEM233, TMEM26, TMEM35A, TMEM47, TMEM98, TMPRSS4, TMSB15A, TNC, TNK1, TOX2, TRAM1L1, TRARG1, TRDN, TRHDE, TRIM40, TRIM55, TRPC3, TRPC6, TRPM4, TSPAN12, TSPEAR, TUB, TUBAL3, TUSC3, TWIST1, UBD, UBL4B, UGT2B7, UNC5D, VCAM1, VIP, VIT, VPREB1, VWA2, WASF3, WFDC12, WLS, WNK3, WNT5A, WWC1, XCL1, YAP1, YBX2, ZDBF2, ZFHX4, ZFPM2, ZIC1, ZIC4, ZNF423, ZNF536, ZNF556, ZNF676, ZNF804B, ZSCAN4
Column: 13148_2022_1373_MOESM6_ESM.xlsx-sigDownReg-gene
Caption: 7A, B; Additional file 5 and 1015 in TCGA (Fig. 7C, D; Additional file **6**)  Additional file 6: Differently expressed mRNAs between lower and higher SLC22A3 expression AML groups from TCGA

Genes (93): AADACL2, ACADL, ADRA1D, AGXT, ANXA8L1, ARSI, ATP1B4, ATRNL1, BARX2, BCAN, BIRC7, C1QTNF8, C1orf87, C2CD4B, C4BPA, CACNG4, CAMKV, CCDC3, CCL1, CD207, CHRM2, CLDN22, CNTN1, CNTNAP5, COL21A1, CRHR2, CRIP1, CSMD3, CT45A2, CT45A6, CTAG1B, CTAG2, CTNND2, EDIL3, EPYC, FBXW10B, FER1L6, FRMPD2, GLI2, GLP1R, GLRB, GPC4, GRIN2B, GSX1, HBE1, HES4, HOXC10, HYAL4, IRX6, KCNH6, KRT16, KRT19, KRT7, LGALS14, LRATD1, MATN4, MLXIPL, NCR2, NDST4, NEK10, NKAIN1, NKAIN4, NKX2-5, OLAH, OR1E1, PAX2, PCSK6, PI15, PIWIL3, POU1F1, PTGFR, RASEF, REN, RNASE12, RNF17, SAG, SEMA3D, SHISA9, SLC22A10, SNCAIP, SP9, SPATA22, SPMIP5, SYT4, TDRD1, TDRD12, TPPP3, TRPC4, VSTM4, WDR72, WDR86, WSCD2, XDH
Column: 13148_2022_1373_MOESM6_ESM.xlsx-sigUpReg-gene
Caption: 7A, B; Additional file 5 and 1015 in TCGA (Fig. 7C, D; Additional file **6**)  Additional file 6: Differently expressed mRNAs between lower and higher SLC22A3 expression AML groups from TCGA

Genes (95): A2M, ABCA8, ACHE, ADAMTS4, ADAMTS9, ADGRL2, ADGRL4, ALDH1A3, ANTXR1, APLNR, APOE, ATP1B2, BGN, C7, CA1, CACNA2D1, CCDC80, CCL18, CCL2, CCL22, CCL7, CD5L, CDH1, CDH11, CGNL1, CHL1, COL14A1, COL1A1, COL1A2, COL3A1, CXCL12, DCN, DEFB1, EGFR, ERFE, ESM1, FAM178B, FMO2, FRZB, GFRA1, GNG12, GPC3, HS3ST2, ID4, IGFBP5, ITIH5, KCNH2, KRT13, KRT5, KRT6A, LAMA4, LAMB1, LAMC2, LBP, MAL2, MAP1B, MXRA5, NGFR, NMU, NR2F2, NTRK2, ONECUT2, PARVA, PCDH17, PCDH18, PDGFRA, PENK, PKLR, PKP1, PLPP4, POSTN, PRG3, PRG4, RHD, RND3, SEC14L4, SHISA2, SHISA7, SLC22A3, SLC25A21, SLCO2B1, SNAI2, SOX9, SPARCL1, SVEP1, TEAD1, TIMD4, TJP1, TKTL1, TNC, TNS4, TRIM29, USP2, VCAM1, YAP1
Column: 13148_2022_1373_MOESM5_ESM.xlsx-sigDownReg-gene
Caption: We identified 124 differentially expressed genes in Beat AML (Fig. 7A, B; Additional file **5**)  Additional file 5: Differently expressed mRNAs between lower and higher SLC22A3 expression groups from beat AML

Genes (15): ADCYAP1, CCL1, EFNB3, GLI2, GP9, GSG1L, HBE1, HBG1, HBG2, HBZ, IGF2, JPH1, PKHD1L1, RUNDC3A, SCN2A
Column: 13148_2022_1373_MOESM5_ESM.xlsx-sigUpReg-gene

Paper: PMC9716704
